Paper: PMC13686284
Source: Rummagene, which extracts columns of genes from supplementary tables. Genes are given as human symbols even where the study used another organism, and not in the table's order.

Column: pcbi.1014869.s008.xlsx-S3_Table-Unnamed_0; pcbi.1014869.s009.xlsx-all_baseline_top_15-Unnamed_0; pcbi.1014869.s010.xlsx-S5_Table-Unnamed_0; pcbi.1014869.s011.xlsx-all-gene
Genes (15): ALK BAP1 BRAF EZH2 HRAS KEAP1 KRAS LATS2 MYC NRAS PIK3CA PLEC RB1 TP53 XPO1

Column: pcbi.1014869.s009.xlsx-xNNDriver_LR_AUC_0_5-Unnamed_0
Genes (433): ABAT ABCA1 ABCB1 ABCB11 ABCB4 ABCC6 ABCC8 ABHD16A ABL1 ABL2 ACAT1 ACKR3 ACVR1 ACVR1B ACVR2A ACVRL1 ADA ADAMTS13 AKT1 AKT2 AKT3 ALDH2 ALDH5A1 ALK ALPL AMPD2 APC AR ARAF ARHGDIA ARSA ASNS ATIC ATM ATP1A1 ATP2A1 ATP2A2 ATP6AP1 ATR AXIN1 AXIN2 BAP1 BAX BCHE BCL2 BCR BIRC3 BMPR1A BMPR2 BRAF BRCA1 BRD3 BRD4 BRD7 BRWD3 BTK C3 CACNA1A CACNA1B CACNA1D CACNA1F CACNA1G CACNA1S CASK CASP3 CASP8 CASR CCND1 CCND2 CCND3 CCNE1 CD209 CD28 CD3E CD40LG CD74 CDC14A CDH1 CDH2 CDK19 CDK4 CDK6 CDKL5 CDKN1A CETP CFTR CHAT CHEK2 CHRNE COL1A2 COMT CREBBP CSF1R CSF3R CSNK2A1 CTNNB1 CTSA CXCR4 CYP11B1 CYP1B1 CYP26B1 CYP2C19 CYP2C8 CYSLTR2 DCPS DDC DDR2 DDX3X DGAT1 DGUOK DHCR7 DHODH DICER1 DIO1 DLL4 DNM2 DNMT3A DPYD DPYS DYRK1A ECE1 EDAR EDNRB EED EEF1A2 EGFR ELF3 ELN ENG ENPP1 EP300 EPAS1 EPHA3 EPHA7 EPHB4 EPM2A ERBB2 ERBB3 ERBB4 ERCC5 ERG ESR1 ETV1 ETV6 EZH2 EZR F11 F13A1 F2 F5 F8 F9 FARS2 FECH FEN1 FES FGFR1 FGFR2 FGFR3 FGFR4 FHIT FLI1 FLT3 FLT4 FMO3 FOXO1 FOXO3 FSHR G6PC1 GAA GABRG2 GALC GCK GDF2 GGCX GHR GLB1 GLRA2 GLUL GNAS GRIA2 GRIA3 GRIN1 GRIN2A GRM3 GRM6 GSK3B GSTZ1 GUSB GYS1 HCN1 HDAC8 HEXA HGF HIF1A HLA-A HOGA1 HRAS HSD17B4 HSD3B2 HSP90AA1 HSP90AB1 HYAL1 ICOS IDH1 IDH2 IKBKB IL6ST INSR IRAK4 ITGA2B ITGAV ITK JAG1 JAK1 JAK2 JAK3 JUN KAT6A KAT6B KAT7 KCNA1 KCNB1 KCNH2 KCNJ1 KCNJ10 KCNJ5 KCNQ1 KDM4B KDM5A KDM5B KDM5C KDM6A KDM6B KEAP1 KIF14 KIF1A KIF5B KIT KLK2 KMT2A KMT2C KMT2D KRAS LATS1 LATS2 LCAT LCK LDLR LEF1 LHCGR LIPA LMNA LPL LYN MAG MALT1 MANBA MAP2K1 MAP2K2 MAP2K4 MAP3K1 MAP3K13 MAPK1 MAPK7 MAX MDM4 MECP2 MEN1 MERTK MET MGMT MITF MME MPI MPL MPO MSR1 MTOR MTTP MUC1 MUC16 MUSK MYC MYD88 MYH9 NAGA NCOA1 NCOA3 NFE2L2 NFKB1 NFKB2 NLRP3 NOS3 NOTCH1 NOTCH3 NPC1 NPM1 NR2F2 NR4A3 NR5A1 NRAS NSD1 NTRK1 NTRK2 NTRK3 OTC PABPC1 PAH PAK1 PANK2 PAX8 PBRM1 PCDH15 PCSK1 PDCD1LG2 PDE10A PDE6C PDGFB PDGFRA PDGFRB PEPD PIK3CA PIK3CB PIK3R1 PKLR PLCG1 PLEC PMM2 PMP22 PNPLA8 POLG POLQ POMGNT1 PORCN POT1 PPM1D PPOX PPT1 PREPL PRF1 PRKACA PRKCB PRKD1 PRSS1 PSIP1 PTEN PTGIS PTPN11 PTPN12 PTPRB PTPRC PTPRJ RAC1 RAC2 RAD51 RAF1 RARB RB1 RET RHOA RIPK1 RNASEH1 ROCK1 ROR2 ROS1 RPE65 RUNX1 RXRA RYR2 SCARB1 SCN11A SCN1A SCN2A SCN5A SCN8A SDHA SETD2 SETDB1 SF3B1 SGK1 SLC12A1 SLC12A3 SLC22A12 SLC22A5 SLC2A9 SLC5A2 SLC6A1 SMAD2 SMAD3 SMARCA4 SMO SMPD1 SND1 SOS1 SRC STAT1 STAT3 STAT5B STAT6 STK11 SYK TAF1 TBX5 TEC TERT TFRC TGFB2 TGFBR1 TGFBR2 TMPRSS2 TMPRSS6 TNC TOP1 TP53 TRIM33 TRPC6 TRPM6 TRPV4 TTPA TUBB4A TYR TYRP1 UBA5 UGT1A6 UMPS USP7 USP8 USP9X VHL VWF WRN XPO1
